Source: Rummagene, which extracts columns of genes from supplementary tables. Genes are given as human symbols even where the study used another organism, and not in the table's order.

Genes (7): CCNE1 CCNB1 KAT2A EZH2 MKI67 CCND1 HDAC1
Column: 13148_2025_Article_1966.nxml-Table_1-Promoter_binding_site_for_the_gene

Paper: PMC12506338
